Gene lists read by software from the paper's tables and supplementary files (Rummagene). Names were converted to human gene symbols, whatever the organism studied; row order is not kept.

Genes (65): IL10RB IFNB1 JAK1 IFNA6 SP110 IFNW1 PRKCD IFIT3 PYHIN1 IFNA14 IL31RA IFNA2 IL4R CNTFR IRGM IFNAR1 PIK3CA OAS1 IFNA5 IRF4 IL7R IRF8 IFNA21 IL12B IFNGR1 JAK2 EBI3 IRF3 IFNA1 PIAS4 SOCS1 STAT2 CREB3 IFNL2 IL20RA IFNA8 IFNGR2 IL21R MPL IFIT1 IFRD2 IFIT2 IFIT1B IFRD1 IFNK IFIH1 LEPR IFNAR2 IL6R IFNLR1 IFNE IRF5 IL11RA IL10RA IL5RA IRF1 TYK2 SOCS3 IRF2BP1 IFI27 IL22RA2 IFNL1 TBX21 IFI30 MX1
Column: 41467_2026_78395_MOESM3_ESM.xlsx-Suppl_Data_1-Unnamed_1

Genes (79): SMIM13 LPIN3 ATG9A PTPN20 ARL6IP6 GFOD1 SERPINC1 VWA1 PPP1R1C RNF214 CNTNAP4 ERCC3 C6orf89 XKR8 NCK2 AGAP1 ALAS2 IFIT1B HEPACAM NOTCH3 HINT3 MX1 SEPTIN5 PLEKHG4 WNT3 LMTK3 JOSD2 CHP2 TKTL1 YDJC RPP25 ARL2 MRPS27 TMEM14A HEBP2 TMEM54 MIDN XPNPEP1 ZDHHC8 PADI4 VSTM5 TMEM185B IRF7 EPC2 SOHLH2 CDC42EP1 CCDC198 MZT2A PIGZ FRS3 TPBG MAP1LC3A LRFN4 NICOL1 MYMK ZNF513 MED21 SFT2D1 NDUFB8 IER5L PRDM10 SULT4A1 GFAP ITPK1 SCN4B HTR1B PMEPA1 SLC35D3 CWF19L1 IFIT2 RUSC1 TMEM145 HCN1 RAB11FIP5 SCN2B ARFGEF3 TTC6 CHCHD5 ZSWIM4
Column: 41467_2026_78395_MOESM4_ESM.xlsx-Suppl_Data_2-Unnamed_1

Genes (49): ADAM28 AQP9 CCL28 CCL16 CCL21 ARG1 BMI1 CCL20 C1QB CCL2 BPHL CCL15 C1R CCL5 BCL2 C1QBP ACTB AREG ARL2 APOE ANPEP C1S CCL7 ATM ACE2 CCL14 CCL26 BATF3 BRAF SRARP CCL4 ARPC5 CCL3L1 ANXA1 AIRE ARL6IP6 ATG9A CCL11 ARID1A CCL19 CCDC198 AIF1 A2M CCL13 CCL3 BANK1 ACTA2 AKT1 ARPC3
Column: 41467_2026_78395_MOESM5_ESM.xlsx-Suppl_Data_3-Supplementary_Data_Table_3_Gene_List_for_Xenium_Analyses

Genes (50): CD247 CCR7 CCR6 CD47 CCR5 CD163 CD19 CD276 CD1A CD1C CCL8 CDK2 CD14 CD3E CD274 CDKN2D CDK12 CD79B CD4 CD68 CDKN2B CD40 CD27 CD83 CD3D CD79A CCR4 CDKN2A CD8A CD2 CD37 CD74 CD44 CD28 CCND1 CCR2 CDK1 CDK4 CDK6 CD80 CD86 CCR1 CDKN1C CD8B CD40LG CD38 CCR3 CDKN1A CDKN2C CDKN1B
Column: 41467_2026_78395_MOESM5_ESM.xlsx-Suppl_Data_3-Unnamed_1

Genes (50): CHCHD5 CXCR1 CXCL6 CXCL14 CXCR4 CXCR3 CTLA4 CLEC12A CHIT1 CXCL1 CTSW COPS8 CSF1R CDX1 CXCL12 CTSB CTSD CLEC10A CXCL3 CXCL13 CST7 CENPF CXCL9 CXCL5 CWF19L1 CDX2 CTSS CEACAM6 CSF1 CORO1A COTL1 CXCL11 CPA3 CXCR2 CXCL2 CTNNB1 CXCL10 CENPV CFC1 CHP2 CXCR5 CMKLR1 CNTFR CTSL CEACAM1 CX3CR1 CXCL16 CEACAM8 CLEC11A CREB3
Column: 41467_2026_78395_MOESM5_ESM.xlsx-Suppl_Data_3-Unnamed_2

Genes (50): EZHIP FOS DCN FABP3 DUSP2 FAS EPCAM FCGR2B DGKA DERL3 FCER1A FLT3LG FASLG FOXP3 CXCR6 EBI3 FGR EPOR GATA3 FCGR3A ERBB4 FADD EPC2 EGF DMBT1 ENTPD1 GLIPR2 FKBP11 G0S2 FCGR2A FGF2 EGFR FEZ1 ERBB2 ERCC3 FN1 EGR3 GNLY ERBB3 FCGR1A FLT1 EPO ESR1 FCER2 EFNA3 EOMES GATA2 FCRL3 FHIT FCMR
Column: 41467_2026_78395_MOESM5_ESM.xlsx-Suppl_Data_3-Unnamed_3

Genes (41): GZMB IDO1 IFIT2 HLA-B IFNB1 HIF1A IFRD2 IFNGR2 GZMK IFNA6 GPR171 ICAM1 GPR34 ID2 IFNA14 HES4 GZMH IFNAR1 HPGDS IFNK ICOSLG IFIT1 GPR183 HINT3 IFNA5 IFI30 IFNGR1 HES6 IFRD1 IFITM3 ID1 ID4 IGFBP7 HAVCR2 GZMA IER5L IFIT3 IFNW1 IFNA21 IFNL1 HMOX1
Column: 41467_2026_78395_MOESM5_ESM.xlsx-Suppl_Data_3-Unnamed_4

Genes (45): IRF5 IL22RA1 IL22RA2 IL18 IRF1 IL23A ITGAE IRF4 ITGAX IL7R IL10RA IL1R1 IL1A IL4 ITGAM IFNLR1 IL10RB IL20RA CXCL8 ISG15 IRF2BP1 IL15RA IL2 ITGA1 IL12B IL21R IL1B IRF3 IRF2 JAK1 IL13RA2 IL10 IL15 IL6 IL2RB IL2RG IL12RB2 IL1RAP IRF8 IL5 IL13 IL31RA IL4R IL2RA IQGAP2
Column: 41467_2026_78395_MOESM5_ESM.xlsx-Suppl_Data_3-Unnamed_5

Genes (50): LAMP3 MUC5AC JAK3 LUM MZT2A MMP9 MX1 MRPS27 KLRC1 NCAM1 MS4A2 MPL KLRF1 JOSD2 MET LIF MARCO MAP1LC3A MKI67 MYD88 JAK2 MZB1 MGP KLRK1 LCK MS4A1 KIT LILRB2 KLRD1 KLRB1 LEPR MMP12 LILRB4 LAMP2 LAG3 MPEG1 MDFI MCEMP1 LTB JUN LY6E JCHAIN MIS18BP1 LILRA5 LAMP1 KRAS JUNB LILRA4 ARFGEF3 KMT2C
Column: 41467_2026_78395_MOESM5_ESM.xlsx-Suppl_Data_3-Unnamed_6

Genes (50): OAS1 RGS1 PIK3CA PLEK PRDX4 PYHIN1 NF1 PRF1 ORC6 NOD1 PLA2G7 PDCD1LG2 REG4 NLRX1 POTEH RGS5 PAX5 RPP25 RB1 PMEPA1 PLVAP PLD4 PTEN PDGFB PTGS1 PLK3 PPP1R1C PTPRC RAB11FIP5 RNF214 PIAS4 RNF43 NOTCH2 NOSIP RAMP1 PGA5 PPDPF PDGFRA NCEH1 PAH NT5E NOTCH3 NOTCH1 P2RX1 NELL2 NTRK1 PSMB10 NKG7 RORC PDCD1
Column: 41467_2026_78395_MOESM5_ESM.xlsx-Suppl_Data_3-Unnamed_7

Genes (49): S100A9 SLC1A3 TGFB1 SPARCL1 SP110 STAT3 STAT5B SOS1 TNFRSF1B TBX21 STAT2 SPAG11A STAT4 SAMD14 STAT6 RUNX3 SOCS3 TC2N S100B SDC1 SPIB TMEM145 SMAD3 TIGIT TNFRSF13C TNFRSF9 SAMD3 SYK SOX9 STAT1 SELL RUSC1 SOCS2 SOCS1 SPARC TFE3 TNFRSF17 SEPTIN5 TCL1A WHR1 SSR4 SPON2 SIK2 TMPRSS2 SOX17 TCF7 TNF TFF3 STMN1
Column: 41467_2026_78395_MOESM5_ESM.xlsx-Suppl_Data_3-Unnamed_8

Genes (21): VSIR TOX VWA1 TXLNA VSIG4 VSTM5 VIP TUBA1B VEGFA TUBB3 ZMYND11 WNT11 XBP1 ZNF683 TREM2 TUBB TP53 VCAN TRAT1 ZNF513 UBE2C
Column: 41467_2026_78395_MOESM5_ESM.xlsx-Suppl_Data_3-Unnamed_9

Paper: PMC13737286
